Paper: PMC9706707 (part 9 of 20)
Source: Rummagene, which extracts columns of genes from supplementary tables. Genes are given as human symbols even where the study used another organism, and not in the table's order.

Column: mmc8.xlsx-Chicken-Unnamed_1
Genes (999): PLEKHG1 TTC14 ASH2L NPY5R WDR75 HSD11B2 MAD2L1 RAG2 SFMBT1 RCC1L MTR ZNF326 SMTN TCAIM ITPR1 GRIA3 CHST12 MYOZ3 ZNF770 NOA1 DZANK1 SLC6A7 IFT52 CEP131 B4GALT6 RLBP1 CACNB1 MARK2 GAP43 NUDT13 SNTG1 RUBCNL SLC6A6 CYP7A1 ADCYAP1R1 SCN4A YBX1 ABLIM2 PPIL2 DPEP1 SLC5A8 ITGB7 TTYH3 DPH7 NFATC2 CCDC88C TAX1BP1 CLEC16A MRPS30 CLDN1 EFR3A MTHFD1L PDE5A KCNH6 MGME1 GABRA5 RBFOX2 WNT6 ARHGAP17 FGF5 MIEN1 DOLPP1 GDF5 CDR2L TFAP2A NECAP2 GATA6 C21orf91 AFDN CNP ADGRG2 PLD5 CPNE1 CABLES1 SVIL GDF9 NCAPD2 THNSL2 SVOPL HOXB4 PARPBP CLDN14 GABRA4 CALB2 TIMM21 C8A XPO7 CCDC172 CHRNG RBSN MYF5 TMEM200A GPN1 TH AMPD1 TBPL2 NTN1 LSM4 NMUR2 CA7 TRIO TSPAN18 MYOZ2 CYP26A1 CDIP1 PRKAA2 FDX1 CIPC DMRT2 LRWD1 CKAP2 HECTD1 BIN1 PSMD3 TRPS1 SNAPC3 TMCO6 UTP11 TTI1 ARL10 NPEPPS TIA1 SNX9 TMX3 MSTN RWDD4 CALHM1 DNAJC3 HOXC12 ANO8 SEC14L1 ENPP2 EED CEP44 PHF6 SPEN SUCLG1 CDK6 VAX1 PIGK ANGPTL3 VIP ARL6IP5 PACRGL ACMSD DHX58 NXPH1 DIS3L NCLN EVC MYO9B ARNT2 DNAJB14 FGFR3 RNF103 GJD2 BTAF1 SPTBN1 ACTC1 CNOT6L HNRNPLL LOXL1 CXCL12 NR2C1 ZC3H7A RAPGEF5 PLA2G6 TMEM223 ERCC6 ONECUT1 GATA5 DHX38 TNR TVP23A PDE3A NUFIP1 IMMP1L NCOA3 LUC7L ZC3H10 PTBP2 SEMA3E C1orf115 HYAL2 SAMD4A RIT1 PRR14L CPLX1 CFAP77 KLHL3 VPS11 GLT8D1 PEX6 WWOX MIB1 OARD1 NBEA TUSC3 FNTA FKBP1B DNAJC27 TRHR MLLT1 STXBP5 GXYLT1 RTF2 EIF3A KLF8 PPIP5K1 NCAM1 MFAP2 ITGBL1 EIF3E TMEM181 ELP4 TADA2A VPS26A XKR7 STIM2 ZC2HC1C BZW1 HEY2 RFC5 IGF2R ACTN1 LIMD1 DRC11 DDX17 CENPL PPL HEATR5B NISCH EHHADH CBX8 DCAF17 ACOX2 NAA40 NRXN3 KIF26B EXOC1L COQ10A UBASH3B ZSWIM7 R3HDML CDH18 POU2F3 CACNG1 PPFIA1 TTC13 PTPA WDTC1 CERT1 RMND5A KIFC3 MTRF1 IFNK DUSP23 PRDM13 GPATCH11 RASGRF1 DNAAF1 RAVER2 LAS1L VWA8 ZBTB7C UBE2T SLC35F5 SCFD2 SDF4 SIM1 C1QL4 USP34 DUSP26 DHX36 LRFN1 LBR MIP SERPINE3 HACD3 HDAC7 RNF121 CCDC43 SNX13 EIF3B LANCL2 SPATS2L A1CF MAP1A FBXO8 GPS1 ABRACL POMT1 VAV2 DOK2 LPAR1 RPRM QTRT2 EHBP1 FMOD ENPEP CHD9 RBM19 RAB1A METTL15 SCTR RFC1 HTT UBE3A ATOSA CNDP1 HMOX2 TEAD3 MYBPH SLC51A MINAR2 WASL GUCY1B1 CNTN2 SLC29A1 PUS1 SCEL FANCD2 GPR83 CDH4 TSPAN13 CCNH CAND1 ZBTB33 LSMEM1 ZNF609 CHST15 NFIA SMIM19 TAF13 VTA1 PAX7 WNT5A CAPSL GSX2 GAL NKX2-1 GSPT1 SMPD3 RGS7 LIG4 CDK5R1 CTNNA1 NAA10 UBL7 GSTCD CMTR1 BARHL1 CXCL14 OR51E2 INTS14 ATOH8 AAMP FERD3L SUPT6H SNRPC ERP29 ARHGAP26 GBX1 SLC2A6 KBTBD3 HJURP BRINP2 CLCN1 SERINC3 ZC3H12D NADK2 LOXL4 DOCK8 LBX2 FREM2 TSPAN1 EDEM2 PCYT1A ACOX3 SPARC FEN1 ESYT1 IFT46 DLG5 ENOPH1 SLC6A11 TUBG1 MEF2C SMPX VMA12 CASTOR1 ZNF652 LRIT2 CKAP2L LMX1B COL26A1 CTSA GPR18 DNAJB12 MICALL1 OTC AQP11 CDC14A PDE9A MANEA SNX16 CISH KERA DGKE PDP1 ATF7IP SCG5 LRRC3B EAF2 PDCD11 HOXC9 PSMA4 NRF1 OSTN PTPRK PAQR7 INPP4B TAB2 WNT8A MCCC1 CTPS1 ZBTB7A SMYD5 SEC31B ZNF512B ARFGEF3 SLC16A12 KIF2C TFAP2B TRAF5 GALNT11 ALG14 SCN3B GORASP2 HIF1AN PHYHIP METTL8 CWC27 MARVELD2 TLN1 DPP9 DHTKD1 SLC39A13 PPP1CB MTNR1A LZTS1 MTMR1 GNE UQCRQ TRAF1 RBPMS GOLGA4 NAGA GPC5 ESS2 ZIC3 NUP88 FEM1B NDUFAB1 PCSK1 SOCS7 UBTF FECH PAX9 VGLL3 ANTXR1 EIF3H STMN4 MC2R PDIA3 GALNT7 STOML2 CRYBB2 TM9SF3 MDFIC2 SH3BP4 GFRA1 PCMT1 PIGB FZD6 TRPM8 GGA1 ECEL1 CCNL2 KCNC1 PHF21A RAB7A FIBCD1 CARTPT DEAF1 UBLCP1 MMADHC RND3 SETDB2 CEP120 NHS SIRT5 TTC21B PAX3 EXOSC2 FRMD6 CEBPZ SLC24A4 CBLB SYT7 SOX14 PPME1 TMEM207 TMEM64 CNOT9 CRYBA2 OAZ1 EMILIN3 AQR SETD3 SLC31A2 SEC31A TIMMDC1 MLF2 EIF2B5 GRM1 ACVR1B SLC26A7 ATP12A UBE2G2 PVALB RMDN3 ATP5MC3 SAXO1 AASS SYTL3 KDM7A ASRGL1 KCNT1 KIF1A GABRG1 FASLG SIX2 ZIC1 BSX ZNF346 DGKH SACK1B DIMT1 HOXC6 GDF10 EVX2 DDR2 ONECUT2 HNRNPH3 LMAN2 SYNDIG1 TRIM45 FTSJ3 RPS6KA1 ARHGAP12 B3GAT2 F8 RPP38 LIMD2 SLC16A4 LEPROTL1 GRK5 MRPL47 CNNM1 SLC39A6 TMEM33 TBL2 RIOK1 PSMB7 MICOS13 DNAJC9 PECAM1 AVPR1B HSPB3 CACUL1 POLDIP2 CLSPN DYM ETAA1 AXIN2 DPYSL3 RSU1 LMNB1 NDUFAF7 FEZF1 MRPL3 FAM234A TBCD VIRMA PCYT2 KDM1B ADAMTS20 FAM13B TYR CEP63 STK32A SV2B DRAXIN INPP5F APOBEC4 AKAP11 KIRREL3 F11 TMEM39B DMBX1 TRMT2A FIG4 LIN7C FAF2 WWC2 GMIP LMNA NR1H4 CAPN3 CARD11 DOK1 CDK7 PCSK7 SMARCA5 VPS37A GRIP1 RNASE12 FARSA DOCK3 PCSK6 CDC27 KCNN3 ATP6V0A1 MRPL58 DDX47 SOX8 LRRC39 NDUFS2 C18orf63 IFNGR2 METRNL HTR2B P2RX2 LHX6 PSMA3 SPIRE1 CCDC134 MAP1B SCUBE1 IKBIP DKC1 STIL PSMB1 NDUFS8 ASB10 DDX23 PSMD7 UBE3C GIT2 LRRN3 PLCXD3 ERO1B INTS12 MCM3 SCRT1 RAD51C TXNDC15 C9orf152 EPHA2 TDRKH VSX1 TBPL1 RGS17 SSR3 TWSG1 GSC UGGT2 SOBP DCTD FEZ1 SMPD1 ZMAT4 FASTKD4 IFNE MYOG WLS TXNRD2 LRRTM2 MYBBP1A SH3GL1 SLC9A7 CRAMP1 PIGQ HAO2 WDR18 PSMC5 CIT ADGRA2 SETD7 EML6 CCDC149 CASP9 MMEL1 GJA10 AGO4 GZMA EPHB2 CEP250 LYPLAL1 GNAT2 LNPK CDH8 ETNK1 ADD2 WDFY3 CIB3 BRIP1 DNAJB5 GRM4 EXOSC7 LTN1 KRT12 EHD4 TRPC5 HOXC11 FUBP3 DNAJC24 LDB3 PKD2L2 ACP5 NELL2 SLC6A17 NHLRC2 HOXC10 ALX3 HMBS MAP3K21 TMEM208 ARRDC2 SYT4 YAF2 IAH1 NPVF LUM LRSAM1 ITCH PRELID3A BCAN SPTLC1 TMED5 LSM14A ABCG1 TCOF1 E2F7 ADCY6 CREB1 RGP1 CEMIP KDELR3 VRK1 TAT GCN1 CRISPLD1 ATAD3A UPRT NGEF MPI CARD9 ASB18 ADAMTS6 SP4 TMC2 DUSP14 EFNB2 OPTN CCNYL1 YEATS4 CWF19L2 BLZF1 SLC4A7 PTPRN BCO2 PSAT1 TADA1 CAMKMT ST8SIA4 RBM18 NGFR PSMB2 INTS6 UROD BMPR1B MARS2 SNRNP40 PCNX1 CBFB ALG5 PARP1 SOX17 ANLN CYP1A1 RHOT1 FOXA2 GTSF1 EVC2 LYRM1 CTNNBL1 PRPH2 TMEM108 FMN1 FANCG DHX30 SGPP1 PIK3CB KATNB1 TBC1D25 APTX ZYX LTBP2 BARHL2 MBTPS1 RELCH PIGF PTK7 KCNG1 DNAJB2 SIPA1L1 ELMO3 RAD17 TNFRSF19 DRAP1 GUCY2C NMBR SLF2 PRUNE1 SLC35B4 BCL11B TRMT9B CHL1 MCUR1 RXYLT1 SPG21 HKDC1 HHLA1 HOXB13 CCDC170 SRBD1 SPI1 TRRAP ACBD3 HAUS1 SIPA1L2 FAM81A STXBP3 PCDH17 DAD1 MAST1 DNAJC13 KGD4 TMEM184C FOXJ2 CMTR2 RASSF10 MAEA INPP4A PLEKHG5 SPRTN AKR1A1 HSDL1 FAIM2 SLC38A7 KCTD17 LIN54 USP3 SLC30A3 GARRE1 MYO7A AFG1L PAPPA2 CTNS CNTNAP1 CCDC148 CTU2 RAB20 ADGRB2 ELP1 VANGL1 BORCS5 HDAC10 ACVR1C EIF3D PRKAG2 STAG2 OVOL1 DPT SLC44A1 SRM TRAPPC3L KCNJ16 MAN1A1 XYLB LGI3 SLC66A1 DENND1B PREPL POLR2H RBKS ISL1 SLC35G1 LGR4 ALPL PLEKHF1 LYN CPT1A TTC17 DBX1 CLCN6 PLCL2 KAT2B MED6 DCT ARL3 TOMM40L MED11 OMA1 WNT9B POLR2E GFRAL LRRCC1 GLRA1 USP8 ITGA6 CFAP221 RHOBTB1 NTS SBF2 APAF1 SDR42E1 RAB35 HAPLN4 PKN2 KCTD21 LCAT ATP8B2 GPR15 LYRM7 TMTC4 NPLOC4 HNF1B SQLE SBSPON VIT RET IRX3 OXSM PRMT7 CENPH FH FREM1 DMAP1 TAF8 LIMA1 TMEM168 AP2S1 NAALAD2 FLOT2 MRPS25 ALX4 DEPDC1B DCTN3 TTI2 UPK1B MGAT5 TNFSF15 SEPSECS CHCHD3 INSC ATF4 DSEL DACT1 ZC2HC1A PROK1 RIN2 SCAMP1 CSDC2 UBAC2 NR5A1 NPM3 PATJ PPP2R5A NAAA TNNC2 BTG4 STARD4 VPS16 CLDN3 EIF3F YIPF5

Column: mmc8.xlsx-Chicken-Unnamed_2
Genes (1000): SULF1 NPY2R CCR7 EFR3A ANXA10 COPS5 SLC23A1 SLC16A12 CA10 TAB2 IQCH CCDC148 PDXDC1 TSLIG2 USP7 VSNL1 ENDOU NHS EXO1 NMUR2 EDNRB HOXD3 TNRC6A MYOG SPINK6 ROMO1 NDUFA10 NPY5R PRKCI SENP6 ANKRD28 UBE2K SLC5A9 GNPDA1 VSTM2A GAP43 PARK7 GPR26 ATP6V1A ETNK1 SMC2 AP3M1 SLC24A2 LRIT2 ASZ1 SMARCAD1 TRAPPC3 INTS3 PAN3 NOS1 RBM46 MC2R GABRA1 MEOX2 PTHLH DYNC2I1 NR0B1 GDF6 SCAMP4 NALCN PAX5 TM9SF2 DNAI1 SORT1 C11orf52 APAF1 DEPDC1B STRA6 PDE1A SGTA ASB10 NKX1-2 YPEL4 KCNG1 CASR DLEC1 TFAP2A VEGFC SAMD4A TXNDC16 NXPH1 LACTBL1 GUCA2B HPS3 MYF5 TRAP1 GLRA2 GKAP1 USP19 GPR12 NMNAT2 SLC7A5 DYSF PHB1 OGN HEATR3 MAST4 HOXC13 NOP14 RCBTB1 LRRC71 MCRIP1 TMEM165 KCNV1 GSAP ADCY8 ABCA5 MDH1 TNRC6B RUBCNL FAM161B IFIH1 SAMD5 SYNPR EN2 TRAF1 MAP2K4 PDE6C PGM3 RELL1 ARHGAP39 YTHDC2 AGPS C1QBP ASTN1 U2AF2 GCM2 EVX2 GYS2 GPD1 PPP1R3A PAX7 SYF2 NOTUM MINAR2 VAX1 PTGFRN LAP3 LAMP1 HOXD13 TMEM26 NABP2 RHOV DRAXIN CNDP1 TRPM8 TECRL BARX2 DNTT LNPK POU2F3 PLCZ1 LSAMP EIF2S1 DMBX1 KAT7 CENPP ARID2 C8orf34 MRPL34 CDK2 ZNF143 ERCC4 GFRAL CSRNP2 KLHL1 NHLRC2 HOXC10 PPP6C RNF115 FLI1 PHF3 AGFG1 GULP1 KDM2B MINDY3 TFAP2B CASP7 ONECUT2 SLC5A7 DTL TAB1 COX15 RASD2 CORO2B PTN LONP1 TTC7B LMNA RAF1 ADAMTS7 CDK19 MPPED1 TIMELESS MEF2B GPR158 CRHR2 DPH6 FERD3L G3BP2 GRIN2B ADCY2 HGS FGF22 COLGALT2 CDC42BPA GBE1 CNN1 TAAR2 RPS8 LRFN5 GABRA5 FLT1 UBE3A MAPK10 ANKRD13D LGR4 SLC5A8 ZNF513 LRCH1 IFT81 PLIN2 ADRA1B RNF180 ANAPC4 TNNI1 SLC8A2 CTHRC1 PLCB4 ASPSCR1 ALX1 CSMD3 FARSA DPH5 BMP15 SENP2 CFAP45 SLC31A2 RBP3 ITGA8 CPSF4 CACNG1 PTPN1 JAK1 SIAH2 FGG NDUFAF7 LRRTM1 EGFLAM HMGCLL1 ZBTB7A MTM1 EAF2 DES KBTBD12 CHRNB3 DHRS7C MYO5C MKNK1 MID1IP1 TAF4B PCM1 ITGA2 TLN2 SCN2B GPRC5C LMX1A BTBD3 ARV1 TRPC4 MCTP1 BIN3 RBFOX1 TFAP2C RAB3GAP2 GPATCH11 CPZ CEP170 GUF1 MYF6 NPS CLVS2 RNF150 FOSL2 LRRTM4 EXOSC8 ASB4 MYCBP2 CTTNBP2 RFC2 SETD7 CLDN10 IPO8 ALG3 HDAC10 MOCS1 ELOVL4 ZNF830 SLC26A3 STAG2 IL22RA1 CLDN16 DDX23 HTT KANSL2 GKN2 UBTF SLITRK3 WSCD2 CHRM2 C1QL4 GP2 PHF21B CWF19L2 AHCYL1 KLHL38 FBP2 HOXC11 KDF1 MAP2K1 GJA5 TMEM181 SAMD4B BBOF1 RGS19 RTBDN ENPEP PVALB DHCR7 ADAMTS9 SLC39A12 NKX2-5 EYA4 CDH10 ARHGEF28 GJC2 ZNF687 CLEC3A FLOT1 LRTM2 TBX5 FGF5 NUDT1 PPARG PEX6 FOXA1 TRIM50 INTS14 CNOT8 MAPKBP1 ANXA6 ESRRB SCEL TNC BCL7B ICA1 PSMG4 KLHDC8A BMPER GABRA3 CNTN3 CPM NHEJ1 TRIP11 GJD2 SLC36A1 GPCPD1 TBX21 HTR2C KERA APOBEC2 AGPAT5 WRAP73 DUSP12 MAP3K3 GREB1L SLC6A7 EPRS1 GPR37 RRP15 PRP4K TAF6L KPNA1 RPAP3 CSGALNACT2 STK17B ZBTB24 ORC5 F13B VWA3A PAX3 ZDHHC16 PDZRN4 PARD6A BRINP1 NOX3 XPNPEP2 FABP2 CBFB ADRA1A SLITRK1 AIRIM NMBR TMOD3 TPBG ORAI2 TKFC SYTL5 CMTM4 NPC2 FEV ADGRG7 ADAMTS20 SLC35C1 RTF1 EPYC ZMAT2 SCGN C8A USP49 SACS FEZF1 ANO4 PPARGC1A RGR SIX2 ZNF644 COLGALT1 EEF2K GATA5 EGFR NUP88 GMEB1 SLC5A12 SLC23A2 OGDH HEATR5B ANTXR2 PLPBP MDFI SH2B3 CXCL14 HTR7 SCRT1 UBE3D MCU ST8SIA4 SUGCT APTX RASGRP3 AOX1 MED22 ARGLU1 RHBDL3 ACADSB FIBIN RNASE12 ZER1 CHRNA4 VWA2 CREG2 GRIK2 MAIP1 CALCR FLRT2 MLLT1 SYNDIG1 HOXB9 STX1A GC DCUN1D5 LETM1 MC4R PLD5 SLC37A2 TNNC2 DIRAS1 PLCXD3 XRN2 JAKMIP2 INHBA CAPN6 DKK3 GNPAT THPO LHX6 FYCO1 LANCL2 HSD17B2 EDRF1 TRPV2 GCNT3 AKTIP OPN4 SCNM1 NTS HELT OSBPL2 SLC35E1 SMPX GABBR2 PSMD4 FBXL5 IRX5 TMEM114 STAMBP RBFOX2 NDUFB3 APCDD1 GCDH HPGDS PHF14 DMRT3 R3HDML FGF8 SLC22A15 SF3B3 CNTN6 SPDEF DFFB ATP12A NGF KBTBD2 FAM222B NGEF ELP6 TYW5 CRY2 ASCC2 BMP5 GFM1 IYD BAG4 DCPS SMOC1 RBBP5 TMF1 CEP85L FETUB DHX40 SLC61A1 PDCD4 APOBEC4 ARID5B DNAH10 KIAA1549L KANSL3 PAX1 ERLIN2 BAIAP2 CDX4 A4GALT GTF3C1 KCNJ8 TCAIM RPGRIP1L COL13A1 SPSB4 KLF10 POLR1B PDE6D ADAMTS2 PHYHIP NWD2 MAMDC2 KDR MAP3K15 ARK2C UTP25 NEMF RHCG VAMP4 GDNF PGAM5 HS3ST5 PRPF6 INSYN1 HHLA1 ELAVL2 FAM76A SCPEP1 TP53BP1 SLC38A3 ZMAT4 TPD52L1 MVD SLC35F3 KIDINS220 SSTR1 KLHL4 PLA2G6 MBD4 FIGN TRIM29 TBC1D31 SIM2 ATOSB KIN TANGO6 WNT8A MRPL28 SPP2 GRM7 NDUFS3 CTTN TMEM255A STIM1 TGFB1 SMPDL3A BDH2 ACOX2 XPNPEP3 ARHGAP45 GRIA3 SLC7A9 SPATA17 UBE2O AZIN1 NPY GABRA6 CDKN1B TINAGL1 LYPD6B EMC7 AP2S1 DCTN4 RGL1 CHAT SLC7A11 SLC4A1 FSTL5 CSTF1 PTPRZ1 GRXCR1 SMYD1 GSTCD MEPE GPR139 TIPRL FUT9 TUSC3 EXOC2 HTR2A CRYBA2 NCOA3 SEC31A GPR107 UQCR10 FABP4 PIP4P2 ANO10 PDLIM4 CYTH1 MRPL19 MIER1 HAPLN1 AQP8 HNF4G PNISR HAPLN4 SLC15A5 MED24 GATAD2B IRX4 PNMT CRYZ KTN1 PEX13 TMEM53 ALPL ZNF622 TYRP1 CDH18 PIRT GRIN2A CMTR1 PIF1 BMP7 WLS OTOP1 IGF1 FBXO9 SENP1 TSPAN18 PECAM1 TLX3 UBA3 ASB18 PIGW WDR18 LRIT1 NEK4 SOS2 ALCAM HOXD10 SLC25A11 ADAMTS19 CRMP1 WNT2 SNTG1 MED23 ATPAF2 CAVIN1 ENTPD7 CLTC BRINP3 DECR1 OXTR EXOSC2 ELMO2 DRGX NCOA5 DYNC2LI1 TXNDC11 TNFRSF19 TMPRSS7 CRH STRIP2 IRF8 NKX2-2 DDX54 HOXB13 EGFL7 EXOC1L HAND1 BRI3 CNTN5 TRIT1 SLC32A1 EPHA2 TRMT2A KCNMB4 SCTR DRP2 NARS2 ITGBL1 BMPR1A TNR PPFIA2 RAB29 LPO DENND5B NRXN1 DOK4 CACNG7 RCOR3 FAM120A TMEM161A CERS2 WDR72 LCA5L ARMC8 VWC2L VAT1L EDC4 MYOC QRICH1 PTPN3 MMP24 BRF2 GRIA2 GRXCR2 ECSIT MIOS QARS1 CTSH ZIC3 ZNF512 POLR2C GNAT3 RAC1 DNAJB14 NGFR PLEKHG5 AQP4 NPVF SPATA6 SOX14 DNAJC17 STIL RALB GSX2 FOXA2 SPAST KREMEN1 LIMK1 NOC2L SLITRK6 NUDC GFOD1 NR1H4 TSR3 CDC20B MAPK9 CAMKV ERGIC2 TCOF1 ROS1 APOOL IRF7 LARP1B MFSD11 DNAAF1 VEGFD CCKAR FOSB CA7 EMILIN3 USH1G CALHM3 RASSF10 RAB22A ANKRD44 PROK1 SYT10 STAM2 LSG1 ACTA2 TMX3 SCN10A PRDM11 RSPO1 POGZ TRMT11 COASY SMPD1 LTF DEK FABP1 ZC2HC1C HAT1 SCAF11 BRINP2 ACTC1 GJA4 VDAC1 B4GALT6 SOX17 GRAMD1B VAMP7 EMX2 GABRG1 SMPD4 STMN2 TMEM179 WDR74 COQ10A CDH7 MPST G6PC1 SMIM18 TRHDE SRP72 CSRP2 ADAM23 EFTUD2 HAO2 NDST3 CLSTN3 IGDCC4 VGLL2 FASTKD2 EXOC7 MED18 IVD UFL1 NPAS3 SLC27A6 ZHX1 VGLL3 RAD9A PTPRN OTC KLHDC2 DONSON HOXC6 TTC3 EYA1 CLCN7 TMEM100 EPHB1 SEC31B COQ5 RBL1 CIB2 GEMIN5 GABRB2 HAND2 TMEM47 SETDB1 MED30 FTSJ3 PLPPR1 NOX4 TH CLDN14 TSPAN10 GHR DIP2C RAB40B SMURF2 CLPS TAF2 CBLN2 HOXC9 ADD1 BRWD1 USP4 PRRX1 OPCML ZIC1 GATB DNA2 RGS20 TFAP2D OSCP1 VASH2 A4GNT CNTN4 MTR KCNRG SCLT1 ZDHHC22 MOCOS LRRC42 GABRD AQP2 EIF3B FAM161A KCNA4 CHRNA3 CCDC172 ISL1 HERPUD2 SYNJ1 METTL24 CCDC88C TXNRD2 PLEKHA8 COMP AFG2A TLK1 TYR PPP1R3B PTPDC1 AGAP1 TMEM207 BCL2L15 SLC6A15 ROBO2 ZCCHC24 NKX2-1 PMP2 F9 MON2 MDFIC2 ACP6 DNAJB5 PLA1A DIRAS2 ANKRD50 FRA10AC1 PPIP5K2 RSPO2 FAM221A ZNF367 PRDM6 CYB5R3 MYOT ARRDC4 ECT2 NUBPL MKLN1 TMEM50A DNER SNX33 RND2 FCRLA ITPR2 ZNF292 MAS1 MIX23 ASIC5 NTF3 KCNN3 DNAI3 BSPRY FAAP100 KCNE5 LHX9 SURF6 GLYR1 CCNT1 MSANTD4 ZWILCH PANK4 PIGK DRD2 CFTR CHRDL1

Column: mmc8.xlsx-Chicken-Unnamed_3
Genes (998): INSYN1 PHACTR1 DAB2IP USP4 QRICH1 HOXD13 PGLYRP2 SLC32A1 BARX2 PPP2R5D PROS1 RCOR3 EPHA5 SIRT1 TRAIP PREX1 CETN3 KCNF1 GJD2 ODF1 MYF6 KANK1 MARS1 POLA1 ACE2 PPP2R5E KCNG1 PEX13 SLC25A21 MYF5 TMEM50A GAS6 OPN5 EMILIN3 RUSC2 GDNF GABRA3 SLC27A6 FEZF2 AASS SCGN CNTNAP1 ZC4H2 NR1H4 SLITRK1 ARSI G2E3 CLDN14 IRX3 RNF111 R3HDML SAMTOR MC4R KCNQ4 CMAS CPT2 HEPACAM2 MTR AHSG ZNF335 SLC4A1 MGARP LRRC73 VEGFD COG2 DCUN1D4 CMTM4 SYNJ1 C8A AVPR1B CASR C8orf34 SHTN1 ASB18 B3GNT7 SACK1B NMUR2 SLITRK3 SFPQ CFTR LRIT1 NPRL3 C22orf23 TINAG GPR139 BCAN PTPN5 CDKAL1 CRYZL1 KLF15 MIOS VAMP4 VAX1 AGT MCTP1 COL28A1 TFIP11 APOH SLC18A3 FAM43B ARRDC4 DMRT3 FAM117A MTRF1 ADAMTS20 RBM46 COMMD10 CTHRC1 CYYR1 CCR4 CDX4 ARSB CCKAR PLOD1 FBXL18 CISH PSMG3 USP40 C6 LMLN SPI1 HTR2C ITGB6 SNTG1 ST7L DPM2 SLC10A2 TRIM29 SPPL3 PSMF1 PEX1 KCNH5 MSGN1 MINAR2 EPRS1 SORCS2 MSANTD4 CNOT4 MIF4GD CRAT TCP1 CNTN6 JHY ANTXR1 PMP2 IKZF2 IRX6 ZRANB1 GIT1 CACNA2D1 GPR87 TIE1 HNF4G HYAL2 PRR16 CARTPT GBF1 PCOLCE CCDC88C RPP38 FEZF1 HELT CCN2 LCA5L RHAG DDX20 CCDC172 GJA8 ACVR1B SLC23A2 TFAP2B PTPRU RASL11A PTHLH DLX6 RGS7BP MYPN N4BP3 NHSL1 SATB1 NPS TRPC6 PEX11G GJA5 GRAMD4 TMEM220 BIN2 NPVF SLC26A4 LRRTM1 MKX NKX2-1 EPN3 CEP63 GABRA5 CHAT FUT9 RBP3 USP10 BPIFC TAB2 TECRL ZNHIT3 PFN4 SSTR5 DPF1 PAX1 TLE4 VGLL4 FAM131B F9 SMYD5 MKLN1 HAPLN1 ACTR8 TEKT3 PDCD4 PEPD PIRT TELO2 STRA6 GRIN2A HS3ST5 RIPK1 CEPT1 SCAMP4 SEMA3G SCEL PRRX2 HNF4A ACBD6 FUT8 MYL2 ECEL1 DNA2 MEPE C1QL4 IFFO1 ECSIT LIG4 VASH2 SLC26A3 MYOD1 MYMK LIAS TMTC3 ERCC4 IL9 ADCY8 ROBO2 FIGN AZIN1 RRP12 NOS1 MAIP1 FCRLA SLC6A15 NXPH1 OPTC ARL6 CRELD2 CNKSR2 GP2 FEV EDRF1 RSPO2 THNSL1 DPH5 AHCTF1 ELMOD1 BAHD1 TBX4 MELK CHRM2 SLC29A3 NDFIP1 BARHL2 KDM1A OSCP1 RIOX2 COL1A1 PPP1R3A DPP6 GSE1 SLC25A19 OPTN CSF1 MDFI SLC5A8 ENOPH1 BNC1 C8B FAM163B LAT2 MC2R ONECUT2 RNF126 FASLG PEX5 TRHDE IFT54 LRRC18 RAD17 ADGRG6 FETUB HEATR6 GRXCR1 NUP107 DPEP1 NOX3 DMRT1 CBLN2 MTO1 OSBPL7 AR ARID2 THAP4 HYOU1 ATG4C ST3GAL4 PDZRN4 SLC26A7 ATP2A3 APBA3 USP49 ACTC1 BCL7B SETD7 PTCHD1 ZDHHC16 COX15 SRFBP1 LARGE1 PHLDA1 NKX1-2 SAMD4B HOXC12 ITM2C PSMD3 VGLL3 PARG RAB39A BICRAL GJA4 CCDC148 JDP2 GOSR1 CCDC174 USP30 TNMD NFE2L2 RAVER2 DYSF SP5 JAKMIP2 VSTM2A KHDRBS2 ECH1 MSTO1 TCF21 TRAF4 SDSL PEX6 PPFIA2 EBF4 CPZ PLEKHA6 C11orf58 BAZ1B HABP4 ARF6 LRRK1 RBL1 SUGT1 ATG12 FBXO8 ADAMTS2 GNRH1 HS3ST2 HAPLN4 ONECUT1 ERN1 GNAT3 SULF1 MPPED2 SNCG PLSCR5 LRRC39 DRD5 TFAP2D KCNJ3 EXOC8 SLC8A3 LIN28B NPY2R RNF180 CA10 TAAR2 ORC5 KLHL1 DGKH YTHDC2 CNTN3 GHRHR THY1 PMPCA DTNA MXD1 DPP10 NFIX SMARCA2 PPP1R1C AGR2 SNTN FOXA2 SEC24B NPY5R BCLAF1 SLC1A4 MED30 EXOSC9 SAMD5 ST8SIA2 SYT10 CEP128 CLIC4 NARS2 GPR37 LIMK1 NKX2-2 POLR2C PCDH7 RALGAPB SOX9 PLCD3 LAMA4 SLC13A2 RASSF10 SMC2 NDUFS4 ITGBL1 TH TTC3 PNLDC1 NAA40 ZNF513 HSPB8 ITPK1 AEBP1 JADE1 RFX6 IGDCC4 WIF1 EFR3B EVX1 CTXN2 HOXD10 IGFBP5 KCNG2 B4GALT6 FOXA1 RD3L ATAD1 CCDC88A KERA RAB8B SCAF11 PCSK4 ALDH18A1 NPFFR1 PLAA NMBR SMPX CKAP4 LHX9 SMPD1 TAC1 GFRAL NDC80 RAI14 ABCD3 EBF2 GRIA2 GKN2 TTC29 PRDM6 CLVS2 CGNL1 CACNG7 SACK1C TNRC6B GDF2 FAM135B VGLL2 HAND2 STMN2 BRWD1 SLC24A4 NDRG4 FGF6 ADI1 MRPL28 TMEM53 TPCN1 OTX1 SFXN1 BZW1 DHRS7C TRPC4 GPX8 DIPK2A FITM2 MCOLN3 GSX2 GCLC CCDC102A TAF2 HIPK3 CLRN3 IL15 NDUFAF7 DPT RPAP3 GPNMB LRIG3 KAT14 ASB4 TECTB PHYHIPL FAM222B BRIP1 TMEM39B OPRK1 TRAP1 KSR2 VPS16 CA13 KCNK10 SLC66A1 CDH8 LBR MICAL3 PTPRZ1 POLK CRNKL1 ATP12A ASZ1 GABRB2 PSMD2 NPY FHL5 AMOT PDE1A GCDH PHAX COPS5 ARGLU1 SPATA16 YIPF3 KCNJ6 COMMD3 SLC4A2 NOX4 GAP43 CLDN19 LONP1 KCNJ16 CHRM5 SPP2 TMEM114 FLRT2 CASTOR1 CLOCK GABRA6 DCX SLC8A2 PTPRD SERPIND1 FSTL5 DIS3L2 SCNM1 PFKP MYSM1 OTC CCDC60 EEF1A2 HOXC13 SYNPR CREB3L3 SLC17A8 ODAD2 CRHBP FGF10 DBX1 SCN10A EPYC GPR107 SIRT7 BRINP3 SLIT2 RABL3 LIPT2 MTNR1A CSMD3 CGA RNF182 TSN MALT1 ADAMTS19 SEMA6C HHLA1 PHF2 KTN1 BICD1 AGTR2 GRIA1 EVX2 ELAVL2 NXPH4 CDH22 IL17B VSX2 TPD52L2 SLC5A7 WNT2 UBR2 PRLH STC2 EMX2 RPS6KA2 THBS2 WDR72 OTOP1 ABI1 DOP1A ENTPD7 LMX1A CCDC127 CLEC3A TSHR MATN4 IL22RA1 PLAGL2 TMEM59L SPINK6 MTHFD1 POLR2H RAPGEF1 WNT7B OSBPL2 SORCS1 HTR2A SLC25A48 RAB40B NGF STK17B TFDP2 PDXDC1 GABRG1 CLK3 IQCB1 GPR26 SURF6 MAPK8IP3 GABRA2 TBX18 PAX5 CHDH TMF1 CRYBB1 C11orf52 SLC39A12 PTPRC TANGO6 DAB1 MACC1 GATA5 ASAH1 FABP1 HOXD3 AP1G1 ZIC1 INPP5K TMCO6 SPHKAP WDR43 KIF6 FAM234A TPPP2 TNNI1 ABCB7 PLEKHH2 C18orf63 SENP5 DRGX CHRDL1 INTS7 ADPRS MTPN HABP2 ROGDI RALB FIBIN NUDC UBE3A NRSN1 ERGIC1 SLF2 OSTN ASCC2 GATAD2B RGS8 TMEM179 SCYL2 ZIC3 PDE10A NR0B1 ZBTB41 PSMD4 GC BFSP1 PIAS4 FGF5 ZDHHC23 BBOX1 EMC1 SIX6 RHOV CLCA2 APOA4 LRP1B GFAP GNPAT MYO5C BMP7 PIBF1 USH1G NUMA1 FERD3L RUNX1T1 SLC5A12 CXCL14 OSR1 NVL EHF LRRC47 KCNK3 HOXB6 CTNS DNTT KDR EPHA3 CPB1 MASP1 MDH1 SEMA3E CRX MGST2 OAZ2 XYLT2 WNT3 PHKA2 TRPC7 FBLN1 AFG1L PLCB1 TMEM252 PLPP5 RPF1 SH2B3 EGFR RBFOX1 TYW5 IL1RAPL2 PLPPR1 NDUFS1 BMP5 TNRC6A WNT9B APC NSFL1C P3H2 NOXA1 CHST2 SLC35F4 CBLN4 TTLL12 EIF2S1 PAX3 LGI2 TMEM268 PLCZ1 BMP15 NTF3 OPA1 ATP1B4 SOX17 RARG SLC15A5 PNISR STAU1 NHERF1 GHITM FGL1 MMP27 ENPP3 RBP4 SLC12A2 CLCA1 USP33 ADRA1A RANGAP1 ADGRG7 TMEM26 ATP6V0A2 DNAJB14 KLHL3 GABRA1 FAM13C BMS1 TMEM207 TBX5 RSPO3 LDAH GABRG2 TMOD4 PHF14 PDLIM3 MDFIC2 LRRC3B VAT1L TRIB1 BTBD7 ASIC5 LRFN5 OTX2 CLDN16 LACTBL1 FABP4 PRRX1 ALX1 SLC30A5 NAGLU SLC16A14 STX12 L3MBTL3 AQP4 ADRA1D PAX7 CENPH FBXO42 PEAK1 REEP4 LRRFIP2 NGEF NUDCD1 GIP CLCC1 SLC38A8 NCOA3 APCDD1 ZHX2 MYLK2 ZHX1 RPS6KA1 HOXD8 CDH18 CSDE1 CPEB3 MRPL37 PAX6 TCIM KCNK16 CFAP144 EXTL3 IYD GATA4 ABHD12 DOK6 VCPIP1 KLHDC2 TCF3 RASD2 SLC17A6 RTKN2 NDUFS5 TBX22 TYRP1 SLC2A12 UTP25 RTCB SUCO ENPP4 HOXD12 ZNF143 IGSF21 CPXM2 PFKFB3 CDH10 PDGFA MUSK RASSF9 FER1L6 ADRA1B PEF1 IQGAP2 SLC6A19 STAMBP RAP1GAP NTS DIRAS2 RNF144A METTL27 ABCB6 GPATCH3 NPY1R ABCA5 RASL10B HMGCLL1 MDH2 TSPAN9 GAD2 ERLIN2 ACSM5 MRPL43 TFRC MYADML2 HSPH1 CLCN7 PLCXD3 UNC5C HAND1 GPR85 DENND6A PECAM1 IQCH SMYD1 ANO3 ISL1 ATG10 KLF10 SLITRK6 SLC6A2 POGZ DMBX1 WNT1 EPHX2 SENP6 PHF5A RND2 AUP1 PPIL6 TRMT6 PTPDC1 BBOF1 PUM1 AGPAT5 RNASE12 MALSU1 GRIN2B SNCB NR2C2AP VAMP7 KCNK2 ASTN1 ITGA8 GABRD ADCY5 PHF21B MFAP3 MAEA EN2 TYR MCRIP1 GALNT16 LMO1 INHA IL33R EXOSC8 RGR GRIK3 CNTN5 COMMD9 CRYBA2 EXOC1L EDN1 RBFOX2 FGF16 ZZZ3 GPR50 EGFLAM NALCN PI4K2B HARS2 SERAC1 SNX33 BRINP1 STAB1

Column: mmc8.xlsx-Chicken-Unnamed_4
Genes (999): LANCL2 ANKRD29 WDR35 COQ5 OXR1 MECOM TMEM79 DLL4 CEP170 WBP1 CCDC89 FGF18 AMBRA1 XDH CUEDC2 PLIN1 SLC26A9 ZNF652 PDC F2RL3 ANLN SSBP4 KDM5B PCCB QSER1 GNA11 EP300 IVNS1ABP ARID5A DNAJC17 EDC4 GRXCR2 DNMT3A CALR NDUFB3 WDR3 PTCHD1 ZNF276 SLC39A12 ENPP3 CREG1 CHRM2 GRM7 OPRK1 SLC25A48 ATG3 CIB1 TENT4A DHX30 CACNB2 LGI3 ACOT7 HAND1 RS1 MYF6 NWD2 NCKIPSD RAMP2 SHOC1 MCRS1 PRKD3 MATCAP2 ZBTB8A C2orf42 ALX3 SDCBP2 SART3 NFKBIB ITGB5 POSTN NRDC PEX6 INSYN2B NUBPL RUBCN NEDD4 HOXD3 PPFIA1 KLHL1 MANBA SCRG1 MT-ND5 SOX10 MAPK8IP1 OSBP2 NME8 FBXO34 ADAMTS6 SF3B1 KLHDC2 RTKN2 SPEF2 SLC11A1 KCTD17 HELQ ITGB1BP1 ELAPOR2 CSE1L PFN4 TCF7 MGRN1 BAZ2B EIF3F TMEM39A RPS6KL1 OTOP3 TANGO6 TRIM3 PCBP2 CSK SLC66A1 SNX14 NOTCH2 SLC25A28 TYW5 ITFG1 ALAS1 GNPDA1 PSMB3 ERO1B LIN7A NFKB2 WAS PFDN6 MAGI3 TAL1 CLTB CLINT1 IPO13 STXBP3 TMPRSS15 TBR1 UBASH3B LHFPL5 SUPT6H NAPA CAMKK1 IMMT GIT1 ARK2C DHX58 CLDND1 CHRNA4 OSTN SHISA4 CEP120 TRIP12 CRTAC1 GMDS BBS7 GJA10 CA7 SLC4A2 CA8 SETDB1 CLDN19 SRPK1 PIK3C3 ASH1L OTX2 TFF2 FGGY GPR83 KCNH7 GAR1 ST3GAL2 SURF6 ZC3HC1 TMEM61 RAP2C TNNC1 DTX2 CDH1 SDF4 MANF AFMID MOCS1 ENTREP1 FAM110D GORASP1 TECTB LAMB1 RAB11FIP2 AGPAT4 LIMD1 FYB1 TAF8 PCSK1 DDX54 URB2 CRAMP1 ZBTB48 TRIM62 VSIG4 TSC22D2 NGF BNC1 TBXA2R IFT20 RAB7A TLX3 ATP6V1C1 OGDH CMIP NEIL1 S1PR4 TBC1D8B FAM234A BROX PRPF3 RCOR3 UBN2 MC2R ZMAT2 MSH6 CFAP69 NUMB BRD2 SRGAP1 ESCO1 ISLR CCDC6 TMEM114 SEPSECS FBXO32 CNOT10 NCOR2 P3H3 AARS2 BRWD1 VSX2 RNF41 LRP8 ZC3H12B FBXL20 TOMM40L NID1 RND2 AR SEC31A NT5DC2 BIN3 DPH5 PARVB CNTN5 YWHAH MINDY1 ACKR3 LLGL1 POLDIP3 SOS2 MMADHC DENND2A METTL21A OTUD3 ADAM12 VAMP7 NRG2 RARA PPP2R5D SLC9A9 STRADB SYNPO2 SEMA3A TMC5 MRPL18 AASS ACOX2 TM9SF2 VPS37D COL6A3 MID2 PAX6 STRA6 ZC3H18 FGF6 TNRC6B LRCH1 RBM48 GABRD GABRA6 KCNK16 VWA3A STX6 NR5A2 FEN1 ZHX2 EMP1 TWNK STC2 SHF TGM2 HNRNPU CRABP1 HOXC12 PLEKHG1 SIX2 HM13 SLC37A2 ERP29 FAM167B SPART HOXB7 METTL22 IGF2BP2 COMMD10 PSPC1 PMPCA CACNG7 CLTA RASGRF1 BCL9 NEK9 SRP68 RUNX1T1 CTSH MAP3K13 KIDINS220 SLC35D3 LZTS1 UBAC2 RMI2 MDFI STX1A CAV2 NR2F6 NPRL3 IFT88 AIFM1 MYMK RAB26 RFX2 CORO1B TNMD ARHGDIB GNB3 ADAM11 EFR3A DLEC1 PGAP2 KMT5C CERK STK31 DLX3 SPATA2 GBX1 PDE3B RIN2 MAP2K3 TRHR NHERF1 INTS8 DR1 SLC17A5 PSMG4 CMTR1 SLC48A1 WDR31 DPP4 UACA TPPP3 RAD23A EXO1 PDP1 ARHGEF16 LOXHD1 SNX27 CGNL1 MSGN1 ZNF277 ACADS GDF9 SHISAL2A NOX3 EIF3G PLBD2 CERS2 NKX1-2 IFNE RALGAPA1 PRPF4 UBL7 FH GATAD2B SEC14L5 TBC1D22B LMAN2 YDJC NKIRAS1 ZNF236 NKIRAS2 MYO19 CDH8 ADAMTS9 ROR1 ZBTB26 SEMA3F HACD2 TTYH2 PANK1 NLN TARBP1 FGF22 PRPF40A CCDC71 TBXAS1 PPIB HNMT CTSC KIAA1143 SPDEF RANBP3L FERMT2 PLS1 KIFAP3 MAST3 UBE3A TPRKB NOC2L TRMT1L LRTM2 TMEM64 ZNF609 MAPRE3 PIK3AP1 PHF3 DBT WSCD2 DOHH ARNT POLG2 SMARCB1 SLC67A1 ALKBH4 SPAST PIK3C2A KCNMA1 GPR183 ASAH1 DIS3L NFRKB SRF CBLL1 TAF6 NMRK1 ANXA10 ORMDL2 PEX2 CDADC1 ASB6 LRRC18 ABAT CDKN3 BAHD1 PLXND1 USP5 CALHM2 RAMP3 ARHGAP18 BMP4 FNDC5 RAD17 SSX2IP MRPL45 SLC17A6 IBTK DIP2C TOB2 PPP3CB TMEM259 PPP1R1C KHDRBS2 NAALAD2 SIX6 CSDE1 CACNB1 MYT1 DIMT1 SLC9A1 NDUFS8 CHPF2 ELMO3 RNF122 ID3 CBX4 ALG2 BLOC1S6 RARG MSX2 MAP3K1 TCF3 MLLT10 SAV1 SETBP1 GPR68 ARMC2 TSPAN2 RPUSD1 SOX14 JADE1 TBX5 KLHL15 CAND1 NOL11 NUBP2 PPA1 UNC50 GARS1 AARS1 SBDS HACD3 PCMT1 GNE FDX1 RFC5 ESPL1 NOS3 GCN1 PPFIA2 FPGT RPS8 NOB1 FEM1B TUFT1 ACTL6A LRRC4C KCNK5 SIRT3 HYAL3 RCHY1 ETAA1 MED19 NUP93 CISD2 PLK3 NUP153 VPS26A AGFG1 MAP3K5 DPYSL4 SLC25A29 PLEKHM2 PSAT1 POLR2E PLEKHA7 TMEM33 MYOT BRAP SPHKAP TIPRL CDPF1 POLR1C ELF3 PRPF19 IGFBP7 CNDP1 CNKSR2 HGS ATCAY YIPF5 MSTO1 TEKT3 CHORDC1 SPG21 HK3 TCF7L2 TTC13 NPM3 KIAA0513 SYTL4 AASDH ZUP1 ATG101 JPH1 HLF NMUR1 SLC35B2 CHCHD1 EXTL2 MT-CO3 DOCK7 FARSA DPYSL2 PAQR7 MT-CO2 DRC11 TMC6 CWF19L2 NLRC5 HOGA1 G2E3 POMT1 TRRAP KLHL30 OSCP1 MTRF1L FERD3L EEA1 KMT5B RHBDF2 ENG SCFD1 ATP2A3 PPARG EDNRB MPC2 CHRND SUCLG1 TNFRSF21 GALK1 SNRNP40 HSPBAP1 SQLE TMEM263 VMA12 KCNB1 ANXA1 RIMBP2 HJV NR2C1 RECQL TAT MAP4K4 STRAP WDHD1 EPHB3 DIAPH3 DCTN1 SP1 SCTR TOM1 FMNL2 ABCB10 MRPS22 KMT2C WNT6 FZD4 SLC26A11 AQP8 BRIP1 ALDH1L2 PDE9A PHF14 SIRT2 NOX1 C1orf35 FN1 FAM120B KIRREL1 KBTBD13 ST3GAL4 SLC27A1 SNX33 MT-CO1 STAMBP IRF5 C6orf120 TRIM35 ARL14 SELENOT VPS37C OPRM1 GABRP ATG5 MRI1 YLPM1 AZIN1 KDM2B MT-CYB ROR2 TLL1 TAAR2 VPS45 METAP1 SYAP1 DNAJC16 UFL1 TNIP1 GPS1 VTI1A SLC2A2 CHRNG KCTD9 DUSP23 CFAP70 NUP214 SH2D5 SLC38A10 CCR10 SAT1 OTUD7A MTMR6 SLC49A4 WDR18 ZNF207 SLC44A2 VPS16 RABEP1 GRAMD2B RNPC3 BIN2 CDC42SE2 YPEL2 NPR3 PPP6R3 SNUPN SVOP MEPE EPB41L3 SIAH2 MERTK DEPDC1 MIX23 MCEE AMPD2 VSX1 AZIN2 NAGPA PLEKHG5 RAB11FIP3 HCLS1 ASB5 ANPEP DNAI3 MYBPC3 C21orf91 CCDC90B POFUT4 SLC25A26 FGL2 EREG CTDSPL2 TBX22 SEC62 ATAD1 DSN1 MTIF3 WASL NPAS3 STAM2 SLC23A1 WDR48 HMOX1 LRMDA VAV3 DAPK1 MAST1 XYLB COQ2 GRIFIN USP14 HIP1 UTRN MCOLN3 EFEMP1 ABCG8 TMEM135 WNT3A PDZK1 MYO5A ZBTB35 TIMM22 PACSIN2 CAV3 CEP44 CLEC3A REV3L MLLT1 SYNE2 LARP1B TNNI2 GSTCD CKMT2 GPCPD1 OARD1 RNF103 XYLT2 FASTKD4 MTMR4 RASIP1 CYSLTR1 LYSMD3 ING2 SCAF4 ITGA11 CLCC1 NAA10 CSTF2 MYO1E DNAJB9 CDKN2AIP ACAP1 UPF1 SETD5 MRPL47 MYO1A CNOT8 SMYD1 MOCS3 SLC32A1 CCK GMPPA LGR5 PPP3CA EIF4G3 TRIP13 RIPK2 RHOBTB1 ITSN1 L3MBTL2 SACK1H ACACA NGB LLGL2 ARID2 APCDD1 SLC41A1 SH2D4B PES1 TRAF7 IP6K1 PRELP HAND2 CAT IHH SCN2A CTSA PREX1 IPO5 IK LOXL1 BEST3 LIMA1 DAAM1 YRDC RSU1 TRAF1 BACH2 LSM4 RAD18 METTL18 MRPL9 OR51E2 BCORL1 PPIC HAPLN4 PRRC1 VIL1 PARP8 ABCF3 DLX5 INO80C SLC35A1 PIAS4 MYOCD RDH5 CSRP1 ZMYND12 TLN1 P3H1 ALKBH2 HIPK2 CABP4 COX4I1 MAS1 PCNA STRIP1 SH3KBP1 RTTN RIBC2 EIF3D RPRD2 PRKCD ANKS3 FABP2 SEC61A1 RER1 ATP2C1 ADRB2 WNK1 RC3H1 EXOSC8 SFRP5 CPLX4 PRKCB STAT3 NPY MELTF GFUS TRA2B ZDHHC13 PAX7 ACSL1 TGDS NIPA2 TMPRSS9 PSMB4 RELN EFNB1 ARHGEF12 YES1 DYM LYRM7 DOLPP1 KHDRBS3 SNX3 SIGIRR SERPINF1 SLC35E2B PKNOX2 GJA3 EEPD1 SMARCD1 MCM5 DEPDC1B ZMAT4 SUDS3 OLFML2A TSPAN15 KCNK12 RAB28 EN2 MRPL34 C1QBP FAM13C NAV2 NKX2-1 BUD13 ALDH1A2 SLC25A1 CTR9 WDFY3 SPTBN1 MLF2 EHD2 RFC3 PELI1 TDP1 AQP3 STT3A TSPAN13 CASK ORC5 SNED1 B4GALT7 LEMD2 AURKAIP1 DRAP1 TFEB DTNA TBL2 RASGRP3 CAB39 PLOD2 FBXO3 HSDL1 DHRS7C SRM CNRIP1 GGA1 HSPA9 TSPAN1 GID8 CTSZ ARG2 KIF18B ENDOU SF3A3 KCNIP4 ICA1 LGALS3 DOLK NAB1 GPR37 ACTR5 CAPN15 KBTBD2 LMAN1 ADGRD1 SYT14 ALG11 PPFIBP2 TST ADPRM YJU2B ANKRD50 LZTS3 CHRD RBP3 SLC35F4 TMPRSS2 ONECUT1 PPFIA4 GBF1 NUS1 HSPB1 DOP1A FES FEZ1
